Paper: PMC12417491
Source: Rummagene, which extracts columns of genes from supplementary tables. Genes are given as human symbols even where the study used another organism, and not in the table's order.

Column: fnins-19-1632905.nxml-TABLE_1-Mammalian_E3_ligase_enzyme_or_complex_component
Genes (14): BRWD3, CUL3, FBXL15, FBXL3, FBXL4, FBXW7, MDM2, SIAH2, SYVN1, TRAF2, TRAF7, TRIP12, UBE2O, UBE3A

Column: fnins-19-1632905.nxml-TABLE_2-Mammalian_DUB
Genes (8): USP1, USP13, USP14, USP2, USP22, USP7, USP8, USP9X
